Gene lists read by software from the paper's tables and supplementary files (Rummagene). Names were converted to human gene symbols, whatever the organism studied; row order is not kept.

Genes (43): ACTB, ACTN4, ACVR1, ARHGEF6, ARPC3, ARPC4, ARPC5, BMP5, BMPR1A, CDKN2B, CFL2, COMP, CREBBP, CRK, CRKL, F2R, FST, GNG12, ID1, ITGA1, ITGAV, ITGB4, ITGB5, KRAS, LTBP1, MATK, NCKAP1, NRAS, PDGFRA, PPP1CC, PPP1R12A, RDX, ROCK2, RPS6KB1, SMAD1, SMAD5, SMURF2, TGFBR1, TGFBR2, THBS1, THBS2, THBS3, VAV1
Column: CDI2012-826182.nxml--Upregulated_genes_in_actin_cytoskeleton_pathway
Caption: differentially expressed genes in regulation of actin cytoskeleton and TGF-β signaling were listed in **Table 2**  Differentially expressed genes in regulation of actin cytoskeleton and TGF-β signaling between SLE patients and normal controlsACTN4ACTBVAV1MATKITGB5ITGB4Downregulated genes in actin cytoskeleton pathwayKRASARPC3ARPC4ARPC5NRASGNG12NCKAP1ITGA1CRKLPPP1CCCFL2ROCK2PDGFRAF2RRDXPPP1R12AARHGEF6ITGAVCRKUpregulated genes TGF-β signalingBMP5Downregulated genes TGF-β signalingSMAD1SMAD5SMURF2ID1BMPR1ATGFBR1TGFBR2ACVR1CREBBPRPS6KB1CDKN2BTHBS1THBS3THBS2LTBP1COMPFST

Paper: PMC3433142
